Gene lists read by software from the paper's tables and supplementary files (Rummagene). Names were converted to human gene symbols, whatever the organism studied; row order is not kept.

Genes (12): BBS9, C12orf57, C2, C3, C4A, C5, C6, C7, C9, PLAC8, SUPT20H, TBL1XR1
Column: polymers-11-01480.nxml--Emulsion_No
Caption: identical conditions, as described above. The exact composition of each formulation is listed in **Table 2**  Composition of the control samples. The amount of the particles, when added to the mixtures, was kept constant in all experiments, and consisted of 1 mg CNTs and/or 1 wt% silica, respectively. All samples were emulsified for 10 min and immediately analyzedC1C2C3C4C5C6C7C8C9C10C11C12C13C14C15C16C17C18C19C20C21

Paper: PMC6780190
